Gene lists read by software from the paper's tables and supplementary files (Rummagene). Names were converted to human gene symbols, whatever the organism studied; row order is not kept.

Genes (5): KRT1, KRT3, KRT4, KRT5, KRT7
Column: 10653_2024_Article_2223.nxml-Table_14-Experiment_number

Paper: PMC11422289
